Paper: PMC4541142
Gene lists read by software from the paper's tables and supplementary files (Rummagene). Names were converted to human gene symbols, whatever the organism studied; row order is not kept.

Column: cgt201531a.nxml--Genes
Caption: instruction and a published protocol.14 Primers for all genes analyzed are listed in the **Table 2**  Primer sequences of the cancer-related genes used for quantitative real-time PCRABCG2OCT4SOX2NANOGGLI1PTC1SHHSMO
Genes (7): SOX2, POU5F1, GLI1, SHH, ABCG2, NANOG, SMO
